Paper: PMC8417215
Gene lists read by software from the paper's tables and supplementary files (Rummagene). Names were converted to human gene symbols, whatever the organism studied; row order is not kept.

Column: 41598_2021_Article_96940.nxml--Hh_pathway_components
Caption: was restricted to the cytosol in basal epithelial cells. Similarly, very low levels of PTCH**1**  Summary of Hedgehog pathway component expression in VSCC and age-matched normal vulval epitheliumSHHVSCCPTCH1GLI1GLI2GLI3
Genes (5): GLI1, GLI2, GLI3, PTCH1, SHH
